Paper: PMC12607705
Source: Rummagene, which extracts columns of genes from supplementary tables. Genes are given as human symbols even where the study used another organism, and not in the table's order.

Column: mbio.02278-25-s0001.pdf-5-GM-CSF
Genes (5): IL5, IL10, IL13, IL4, IL6
